Paper: PMC8363427
Gene lists read by software from the paper's tables and supplementary files (Rummagene). Names were converted to human gene symbols, whatever the organism studied; row order is not kept.

Column: main.nxml--Protein
Caption: S5. Regulated phosphorylation sites were identified in twenty different kinases with an FDR <0.1% (**Table 3**)  A list of significantly regulated kinasesPRPF4BSNRKSCYL2FGRSTK10ERBB2STK25STK39AKT1MAST2MAP3K5AKT2PAK4PRKCDFRKSLKATMMAP3K6TRIM24PKN2
Genes (5): ISG15, CXCL10, STAT1, MX1, RIGI

Column: main.nxml--Gene_name
Genes (98): TF, MEFV, IDO1, SAMSN1, SP110, RIGI, OASL, LCP2, ISG15, GBP1, PLCD3, APCS, IRF9, PTMA, IFIT1, IFI44, TGFB1, PLEKHO1, OAS1, CXCL10, IL4I1, TIPE2, FGL2, MT2A, IFIT3, WARS1, PIK3AP1, EIF2AK2, MX2, INO80, NADK, CMPK2, OAS2, PHF1, PLEK, DCK, PLSCR1, ZBP1, IFIT2, APOL1, HERC6, LILRA2, WIPF1, PARP9, IFIH1, CD5L, TNFSF10, VWA8, CXCL11, CFB, STAT1, HELZ2, RNF213, GZMB, SAMD9L, H1-10, GCH1, DDX60, PIK3R3, ACCS, RRAGC, APOBEC3A, PTPN18, HERC5, KCNAB2, APOBEC3G, DHX58, RSAD2, PRIM1, RFX5, NUB1, GBP5, DDX60L, RELB, RRP1B, CNTRL, MKI67, KRT13, UBE2L6, LILRA5, SRSF3, HP, USP18, ICAM1, SPATS2L, DNAAF1, APOL3, MX1, HMGB2, IFIT5, STAT2, OAS3, SMCHD1, GBP4, CX3CL1, EPSTI1, MANEA, ISG20

Column: main.nxml--Gene_symbol
Genes (20): AKT1, FRK, SNRK, PRP4K, MAST2, PAK4, STK10, MAP3K6, FGR, STK39, PRKCD, PKN2, SLK, SCYL2, STK25, MAP3K5, AKT2, TRIM24, ERBB2, ATM

Column: mmc8.xlsx-Sheet1-Vanderboom_et_al_2021_Host_response_to_SARS-CoV-2_infection_in_the_nasopharynx
Caption: Supplemental Table S5Combined table of protein level and phosphorylation level changes. All regulated phosphosites with an adjusted p-value (FDR) of <0.1 are displayed with their corresponding protein level changes. Phosphosites without a corresponding protein level change are indicated as NA in the protein p-value, FDR and log2(fold-change) columns. Phosphosites which are also regulated at the protein level are highlighted in red
Genes (294): IRF2BP2, GPRC5C, S100A8, CLASP2, EDC4, NFATC2, ROPN1L, SNX15, SPTBN1, BLM, OAS1, SP140, PATJ, RLIM, FSD1L, FAT2, SCAF11, BCLAF1, HEXIM2, TUSC2, CEP170, ARFGEF2, ACIN1, SFSWAP, CTNND1, ATP13A3, RREB1, ZNF592, SCAF1, SF3B1, DRC9, RBM10, PEA15, SH2D3A, NCOA2, HNRNPA2B1, ARFGEF3, LRBA, PPIG, H1-5, G3BP1, RPLP1, ATP2B4, MAP3K5, LRATD2, PARP4, AKAP17A, PIGR, EBAG9, CAP2, PARP12, BUD13, NIBAN1, USP4, RGS10, FRK, PGRMC2, RUBCN, H1-10, SYNPO, SNRK, STK25, MAPK8IP3, LIMCH1, SLC35H1, LARP1B, PGM1, WDR77, NOC2L, HTATSF1, APOL1, MAFG, MON1A, DNAJC5, ERICH5, NIBAN2, ZMYND8, MATR3, SKP1, TMEM154, VCL, ZFYVE26, DRC3, LSM1, OPTN, HSPB1, THEMIS2, YWHAZ, RRBP1, THRAP3, RSL1D1, NRDC, OSBP, GBF1, PRKAR2B, SREK1, RSRC1, SYNRG, EIF4EBP1, POU4F1, TF, DRC2, NCK1, MOCOS, STK39, PPP2R5E, MAP1A, BAG6, MEFV, CNKSR1, RBM12B, DDX41, LSP1, SRSF3, SRRM1, WDFY4, TACC2, EIF6, TLE5, PGRMC1, CALML3, SRSF1, HSH2D, H1-2, APOBEC4, COPB2, ZNF22, H1-4, GORASP2, SH3BP1, STX6, BOLA1, LIPE, SYAP1, CAST, PRAM1, CCNL1, RBBP6, SDCBP, COIL, ARHGAP12, TMEM230, ITGB7, SLC12A6, FOXA1, RELCH, SAFB2, DNAJC9, ZC3H3, PACSIN3, SCFD1, CLIC6, SKIC2, SEC31A, UBA5, AKT2, PRP4K, SRRT, TMC5, CC2D1A, ZBP1, ZNHIT2, CTNNA1, ANKRD13D, GPATCH8, SASH3, BCL9L, EIF4B, AKT1, WASL, CCDC149, CUL9, SMAP2, ACTB, NAP1L1, ARHGEF2, SRSF4, EIF4G1, OGFR, YRDC, EPSTI1, TJP1, KAT6A, MAST2, SIPA1, DSP, RNF123, PDS5B, SERPINA2, VIM, HIRIP3, FBXW9, RANBP2, YWHAE, SSH3, SP110, TBC1D30, ATP2B1, KIF21A, SOWAHC, PPP2R5A, RTKN, CDK11A, PRPF38B, ALB, ITSN1, RASSF2, SLPI, SAMSN1, PAK4, OSBPL3, SYMPK, NOS2, HUWE1, MFAP1, SPEF2, SRRM2, CEP131, DARS1, SSB, PRKCD, ISG15, LUC7L3, CARMIL1, PSMA3, FGR, DDX18, EHBP1, ZC3H18, SP100, RPLP2, SH3BP5L, ARHGEF5, ERBB2, SACK1E, EHBP1L1, SCRIB, ARHGAP25, S100A6, EIF4G3, RAD9A, TMSB4X, FAM117A, YLPM1, ZNF318, AHNAK, PPP1R14C, PCM1, ASPSCR1, ZC3H13, TMC4, DMAP1, IFIT3, FARP1, FBXO4, EPN1, THOC1, PSME3, ZFY, STRIP1, GTF3C4, SRSF10, PML, TRIM24, PHRF1, FLG, JUP, CFAP57, LBR, HMGB1, ARFGEF1, CWC22, LYST, MAP4, PARP10, ARGLU1, FYTTD1, STAT1, WRAP53, PLCD1, NOL8, PRIMPOL, RAP1GAP, ATP6AP1, HSPA4, ENO1, TMPO, SNX12, RAB7A, PDLIM4, MED8, CLASRP, SLF2, ANK1
